Paper: PMC9791240
Gene lists read by software from the paper's tables and supplementary files (Rummagene). Names were converted to human gene symbols, whatever the organism studied; row order is not kept.

Column: jvms-84-1633.nxml--Conditions
Genes (10): C12orf57, C2, C3, C4A, C5, C6, C7, C9, PLAC8, SUPT20H
